Source: Rummagene, which extracts columns of genes from supplementary tables. Genes are given as human symbols even where the study used another organism, and not in the table's order.

Genes (490): AASS ABCD4 ABCG1 ABHD13 ABHD14A-ACY1 ABLIM1 ABRAXAS1 ABTB3 ACSM4 ACTG1 ADAM21 ADAMTS9 ADAP2 ADGRF5 ADHFE1 ADIPOR2 ADM2 ADRB2 AIMP2 AKAP13 AKR1B1 AKR1B10 ALG6 ALS2 ANKLE2 ANKRD9 ANKS1B ANKUB1 ANXA4 APAF1 APLP2 APOLD1 AQP1 AQP4 ARHGAP18 ARHGAP22 ARHGAP4 ARHGAP44 ARHGEF16 ARL5B ARMCX2 ARSK ASGR2 ATG10 ATG7 ATP11B ATP6V1E1 AXL B4GALT1 BACH2 BAG3 BCL2L14 BIRC7 BMPR2 BNC1 BNIP1 BORCS6 BRSK2 BUB3 BYSL C10orf67 C11orf58 C19orf47 C21orf58 C3 C3orf80 CABCOCO1 CABIN1 CABP1 CACFD1 CACNA2D1 CAMK2N1 CAPN2 CASKIN2 CASP3 CASP9 CATSPER1 CAV1 CCDC138 CCN4 CCNE2 CCNYL1 CCPG1 CCT5 CCT6A CD209 CD248 CD3D CD55 CDC14B CDCP1 CDH3 CDR2L CENPQ CERK CFAP100 CFAP70 CGGBP1 CHCHD3 CHMP4B CHPF CHRNB1 CIAPIN1 CIB1 CITED2 CLNS1A CLTCL1 CLXN CNKSR1 CNPY1 COL4A4 COLEC12 COX17 COX5A COX6B1 COX6C COX7A2L CRABP2 CREB3 CRIPT CRTAC1 CSF1R CSNK1G2 CSNK2B CTRL CYTH4 DAZ1 DCAF13 DDHD2 DDX31 DENND1B DGKE DHX38 DIRAS1 DLC1 DMXL1 DNAH6 DNAJC5G DNPH1 DOCK9 DPEP1 DPH5 DRC9 DSG2 DVL1 DZIP1L EFCAB11 EGFL6 EHHADH EIF2B4 EIF3K ELMO3 EMC7 ENTR1 EPRS1 EPS8L2 ERCC2 ERLIN1 ETFA ETV1 EWSR1 FAABTP FAAH FAH FAM114A1 FAM193A FAM222A FAM78A FANCE FBXO7 FHL5 FIS1 FLI1 FLT3 FOXF2 FOXRED2 FRMD1 FZD6 GAB2 GABBR2 GALNT16 GATA2 GATA5 GCH1 GDPD5 GGA1 GGCX GLIS2 GLO1 GLP1R GLT8D1 GLUL GNB3 GNPDA1 GPC3 GPI GPM6A GPNMB GPR84 GPT2 GPX8 GRAP2 GRIA4 GRK5 GRSF1 GTF2H5 GUCY1A2 GYS2 HCN2 HEATR4 HMGCL HOXC10 HSBP1L1 HSD11B1 HSF2BP HSPBP1 HTR2B HUS1 IFITM2 IFITM3 IGFL2 IL33 IL7R IL9R INTS8 IPO7 IRAK1 IRAK4 IREB2 JCAD KAZALD1 KCNIP2 KCNMA1 KCNN2 KCNN4 KIAA1958 KIRREL3 KLF5 KPNA4 KRT78 LAD1 LAPTM4B LASP1 LBH LDLR LIN9 LIPE LRCH4 LRP5 LRRC49 LSM3 LYPLA1 LZTS2 MAD2L1BP MAN1A1 MAPK12 MATCAP2 MCHR1 MED20 MEF2A MEGF6 MMP10 MMP16 MORF4L1 MPDZ MPP7 MPV17 MRPL15 MRPL9 MRPS10 MRPS12 MRPS15 MRPS18B MSRB3 MTERF3 MTHFD1 MYRFL NAA80 NAGA NAGK NATD1 NAV2 NDUFA8 NDUFAB1 NDUFB2 NDUFB6 NDUFB7 NFS1 NIF3L1 NLK NOAZFP NPAS4 NPM3 NPRL3 NRAS NSG2 NTN4 NTSR1 NUCLEOLIN OARD1 OPCML OSTF1 OSTM1 P2RY6 PARK7 PARP4 PCDHGA10 PCDHGA9 PCDHGB5 PCYT2 PDE11A PDE4B PDGFA PENK PEX26 PFN2 PGAM1 PHGDH PHIP PHTF1 PIAS4 PIGF PIK3C3 PKHD1 PLAGL1 PLD4 PLEKHJ1 PLOD2 PNPLA1 PNPLA6 PNPT1 POLI POP4 POU2F2 PPARA PPFIA2 PPM1D PPP1CB PPP1R2 PPRC1 PRDX3 PRMT8 PROK2 PROS1 PRPS1 PSKH1 PSMA1 PSMA7 PSMC4 PSMD8 PSME2 PTGS1 PTK2B PTPN14 PTPN20 PTPN21 PTPRB PTTG1IP RAB30 RAB3IL1 RAI1 RAPGEFL1 RARRES2 RARS1 RASSF2 RASSF9 RBM20 RBP7 RECQL RIDA RIPK4 RNASE2 RNASE6 RNASEH1 RNF11 RNF128 RNF145 RNF187 RPL27 RPL3 RPL30 RPS14 RPS16 RPS20 RPS23 RPS24 RPS25 RPS6 RPS6KA2 RSL24D1 RTCA RTRAF RUNDC1 SAMHD1 SDF4 SDSL SEC13 SEC23A SEC61G SEMA4G SERGEF SERTAD1 SH3PXD2A SIAH2 SIGLEC6 SIX1 SIX2 SLC11A1 SLC12A8 SLC27A1 SLC2A11 SLC39A1 SLC43A1 SLC4A4 SLC5A1 SLC66A3 SLC9A4 SNAP25 SNRNP27 SNRNP70 SNX3 SPATA6 SPPL2B SPTA1 SPTLC3 SPX SSTR4 STAC STARD4 STIP1 STK32B STK38 SUCLA2 SUCLG1 SURF1 SYNE1 TAS2R50 TBC1D22A TBCC TCEA3 TCEAL3 TCEAL6 TDRD7 TECR TFF3 THOC3 TINF2 TK1 TLE6 TMA7 TMEM14A TMEM70 TMEM74B TMUB1 TNK1 TOB2 TRAPPC3 TRIM45 TRIM5 TSPAN32 TUBA1C UBL7 UCK1 UQCRQ VAMP5 VBP1 VCX VDAC2 VPS13A WDR47 WFS1 WNT2B WWC3 XAGE1A ZC3H4 ZDHHC21 ZMYND10 ZMYND11 ZNF132 ZNF23 ZNF333 ZNF461 ZNF629 ZNF689 ZNF726 ZNF852 ZNF90 ZNHIT1 ZNHIT6 ZZZ3
Column: jciinsight-9-185269-s148.xlsx-Figure1E-cDEG_RBP; jciinsight-9-185269-s148.xlsx-Supplementary_figure2C-name

Genes (2422): A4GALT AADAC AANAT AARS1 AASDH ABAT ABCA2 ABCA4 ABCA7 ABCB4 ABCB5 ABCB6 ABCC10 ABCF3 ABCG2 ABCG8 ABLIM1 ABRAXAS1 ABT1 ABTB1 ABTB3 ACAD9 ACBD7 ACE ACHE ACKR3 ACKR4 ACOT7 ACOT8 ACSBG1 ACSL3 ACSL5 ACSM4 ACSS2 ACTR3C ACVR2A ACY3 ACYP1 ADA2 ADAM15 ADAM21 ADAM22 ADAM23 ADAMTS14 ADAMTS15 ADAMTS4 ADAMTSL5 ADAP2 ADCY5 ADD3 ADGRA1 ADGRF4 ADGRG2 ADGRG6 ADK ADM ADNP2 ADPGK ADPRM ADPRS ADRA2B AFMID AFP AGBL1 AGR3 AHCY AIF1 AIM2 AJUBA AK1 AK2 AKAP10 AKAP13 AKAP17A AKIRIN1 AKNA AKNAD1 ALDH1A1 ALDH3A2 ALDH5A1 ALDH6A1 ALDOC ALG10 ALKAL2 ALOX5AP ALPK1 AMELX AMER3 AMPD1 AMY1B ANAPC16 ANG ANGPT4 ANGPTL7 ANK3 ANKRD1 ANKRD10 ANKRD13B ANKRD18A ANKRD28 ANKRD29 ANKRD39 ANKRD40CL ANKRD6 ANKS3 ANKUB1 ANO1 ANO4 ANXA13 ANXA3 AOC3 AP1S3 AP5M1 APBB1IP APH1B APOA1 APOB APOBEC2 APOBEC3C APOBEC3D APOBEC3G APOE APOL2 APOL6 ARC ARFGEF3 ARFIP1 ARFRP1 ARGFX ARHGAP25 ARHGAP26 ARHGAP30 ARHGAP4 ARHGAP44 ARHGAP6 ARHGAP9 ARHGEF2 ARHGEF3 ARHGEF39 ARHGEF40 ARID5B ARIH1 ARL13A ARMC10 ARMH4 ARRB1 ART1 ARX ASAH1 ASB10 ASB9 ASCL4 ASH1L ASH2L ASIC2 ASIC5 ASPNAT ASPSCR1 ASTL ASXL3 ATG4C ATG7 ATOH8 ATP1A1 ATP1B4 ATP5F1D ATP5IF1 ATP5MC1 ATP6V0E2 ATPAF1 ATPAF2 AURKAIP1 AURKB AXDND1 AZU1 B3GALT4 B3GAT1 B3GAT3 B3GNT7 B3GNT8 B9D2 BANF1 BANK1 BARX2 BBS10 BBS12 BBS4 BCAN BCAT2 BCL2L13 BCL2L2-PABPN1 BCL6 BCR BEND4 BEX2 BEX3 BEX4 BFSP1 BHMT BICDL1 BICRAL BIN2 BLOC1S3 BLTP1 BLVRB BMAL2 BMP15 BMP3 BMP5 BMS1 BNIP3 BNIP5 BOLA1 BOP1 BORCS6 BPGM BRD9 BRPF1 BST1 BTG1 BTG3 BTG4 BTK BUD13 BUD23 C10orf62 C10orf71 C12orf75 C14orf39 C17orf58 C19orf12 C19orf84 C1QA C1QC C1QTNF9B C1orf21 C22orf42 C2CD2 C2CD4C C3AR1 C4BPA C4orf36 C5orf58 C6 C8B C8orf89 C9orf40 C9orf50 C9orf57 CA1 CA12 CA14 CA9 CABYR CACHD1 CACNA1I CACNA1S CACNA2D2 CACNG1 CACNG7 CADM2 CALCOCO2 CALHM1 CALHM3 CALHM4 CALML3 CALN1 CAMK1 CAMK2G CAMK4 CAMSAP3 CAMTA1 CAPNS1 CAPRIN2 CAPS CARD10 CARD11 CARD8 CARMIL2 CARS2 CASP1 CASP10 CASP6 CASQ2 CASS4 CATSPERD CBLC CBLL2 CC2D1B CCAR1 CCDC102B CCDC107 CCDC126 CCDC137 CCDC170 CCDC171 CCDC197 CCDC33 CCDC42 CCDC59 CCDC60 CCDC68 CCDC81 CCDC97 CCHCR1 CCIN CCK CCL13 CCL2 CCL5 CCN3 CCN5 CCNB3 CCND2 CCND3 CCNG1 CCNG2 CCNL1 CCNP CCNYL1 CCP110 CCR1 CCR2 CCR5 CCT3 CD163L1 CD180 CD2 CD200R1 CD22 CD248 CD320 CD36 CD37 CD38 CD3E CD3G CD4 CD40LG CD47 CD48 CD52 CD53 CD55 CD6 CD68 CD7 CD70 CD74 CD79A CD84 CD8A CD8B CD96 CD99 CDC14A CDC26 CDC5L CDCA4 CDH13 CDH18 CDH2 CDH20 CDH8 CDK10 CDK11A CDK6 CDKL2 CDKL3 CDKN2D CDRT15 CDS1 CDT1 CDV3 CDX4 CDYL2 CEACAM16 CEBPA CELA2B CELF2 CENPQ CENPX CEP131 CEP152 CEP95 CERS4 CES2 CFAP100 CFAP144 CFAP44 CFAP54 CFAP70 CFAP90 CFAP95 CFD CFH CFI CGA CGNL1 CGREF1 CHADL CHCHD1 CHCHD6 CHCHD7 CHD1L CHD3 CHID1 CHN1 CHRNA1 CHRNA6 CHRND CHRNE CHST4 CHST8 CHSY1 CHTOP CIBAR2 CILK1 CILP2 CIMIP2B CIMIP4 CISD1 CISH CKM CKMT1A CKMT2 CLCF1 CLCN5 CLDN1 CLDN10 CLDN23 CLEC2D CLEC4A CLEC4E CLEC7A CLIC2 CLIP2 CLK1 CLK2 CLMB CLSTN2 CLTCL1 CLUH CMKLR1 CMPK1 CMSS1 CMTM1 CNBP CNEP1R1 CNGA3 CNKSR3 CNN1 CNTN3 CNTN5 CNTROB COA3 COA4 COASY COL13A1 COL21A1 COL25A1 COL26A1 COL4A3 COL5A3 COL6A6 COL7A1 COLEC11 COMMD6 COMTD1 CORO1A CORT COX18 CP CPAMD8 CPLX1 CPM CPS1 CR1 CRABP1 CRAMP1 CREB3L4 CREBL2 CRMP1 CRPPA CRTAC1 CRYBA2 CRYL1 CSF1R CSF2RA CSF2RB CSF3R CSMD1 CSMD3 CSRNP1 CST1 CSTF2T CT45A10 CTAGE1 CTAGE6 CTC1 CTCFL CTDSP2 CTPS1 CTRC CTSE CTSO CTSS CUBN CUL4B CUL7 CUL9 CUTA CX3CL1 CX3CR1 CXCL2 CXCR6 CXXC4 CXorf66 CYBB CYC1 CYFIP1 CYP2C18 CYP2C19 CYP2R1 CYP39A1 CYP3A43 CYP4F2 CYP4F22 CYTH4 DACH2 DAP3 DAPK1 DAPP1 DAZ1 DAZAP1 DBX1 DCAF12L1 DCAF8 DCDC1 DCLRE1A DCTN3 DCUN1D4 DDHD2 DDIT4 DDX21 DDX4 DDX50 DDX53 DDX60L DECR1 DEDD DEF6 DEK DENND1C DENND2C DENND4B DES DGKK DGLUCY DHRS11 DHX29 DHX58 DHX9 DIO1 DKK2 DKK3 DLGAP3 DLK2 DLL3 DLX1 DLX2 DMKN DMRTB1 DNAAF9 DNAH11 DNAH2 DNAH5 DNAH8 DNAI1 DNAI4 DNAJA3 DNAJC28 DNAJC3 DNAJC5G DNAJC9 DNASE1L3 DNMBP DNMT1 DOCK10 DOCK2 DOCK8 DOK2 DOK3 DPCD DPEP1 DPEP2NB DPH7 DPM2 DPM3 DPP6 DPPA2 DPY19L3 DRGX DSCAML1 DSG1 DST DSTN DUSP1 DUSP12 DUSP14 DYNLT4 DYRK2 E2F1 E4F1 EBF4 EBNA1BP2 EBP EBPL ECSIT EDA EDF1 EDN3 EEF1AKMT3 EEF1D EFCAB11 EFHC2 EFNB2 EFNB3 EFR3A EIF2A EIF2B3 EIF2B5 EIF2D EIF3B EIF3I EIF4A2 EIF4E1B EIF4EBP3 ELAVL1 ELFN1 ELMOD2 ELOF1 ELOVL2 ELOVL5 EMILIN2 EML5 ENC1 ENO1 ENOX1 ENPEP ENPP2 ENPP4 ENPP5 ENTREP2 ENTREP3 EPB41L4A EPHA10 EPHA3 EPHA4 EPHA6 ERAP2 ERCC3 ERCC4 ERCC8 ERMP1 ERO1B ESPN ESRP1 ETFBKMT ETV3 ETV3L EVI2B EXD1 EXOC1 EXOC3 EXOSC10 EXOSC5 EXOSC7 F13A1 F2R F2RL2 F5 F7 F8A3 FAABTP FABP3 FABP7 FAF1 FAIM2 FAM124B FAM135B FAM13B FAM149A FAM162A FAM169A FAM181B FAM209B FAM219A FAM222A FAM78A FANCA FANCG FBL FBLIM1 FBLN5 FBP1 FBXL17 FBXL3 FBXL5 FBXO45 FBXW10B FBXW9 FCAR FCER1G FCGR3A FCN1 FCRLB FDPS FEN1 FERMT3 FETUB FEZF1 FGB FGF12 FHDC1 FIBCD1 FIP1L1 FKBP11 FLAD1 FMC1 FMO1 FMO3 FMO4 FNTA FOS FOSL1 FOXF1 FOXG1 FOXJ1 FOXRED2 FPGT FPGT-TNNI3K FPR1 FRMD4A FRRS1L FRS3 FRZB FSHR FST FSTL5 FUCA1 FUT5 FUT6 FYB1 FZD2 GAB3 GABBR2 GABRA1 GABRA5 GABRR3 GADD45G GADL1 GAL GAL3ST4 GALNT13 GALNT15 GALNT8 GAPT GAS2 GAS7 GASK1B GATA3 GATAD2B GBA1 GBP4 GBX2 GCA GCDH GCM1 GDF10 GDNF GDPD4 GFRA3 GGT1 GGT5 GGTA1 GH1 GIMAP1 GIMAP2 GIMAP4 GIMAP5 GIMAP6 GIMAP7 GIMAP8 GIT2 GJA10 GJA5 GKN1 GLB1L GLIS3 GLYCTK GM2A GMDS GMEB1 GMIP GMNN GMPS GNA15 GNAI2 GNAL GNGT1 GNL3 GNPTAB GNRH2 GOLGA8F GOLGA8G GOLGA8J GON4L GPAA1 GPAT4 GPBP1 GPC1 GPR137B GPR141 GPR150 GPR155 GPR171 GPR174 GPR179 GPR183 GPR34 GPR37 GPR39 GPR63 GPR65 GPR82 GPR83 GPX6 GPX8 GRID2 GRIN2D GRK3 GRK4 GRM4 GRPEL1 GRWD1 GSAP GSDMC GTPBP2 GUCD1 GUCY1A1 GUCY1B1 GUCY2C GULP1 GYS2 H1-3 H2AC21 H2BC3 H2BC4 H3-3B H3C14 H3C6 H3C8 HAPLN4 HAUS7 HAVCR1 HBQ1 HCK HDAC10 HDDC2 HDDC3 HDGF HECA HELLS HEMK1 HERC3 HES2 HES7 HESX1 HEYL HFE HGD HHATL HHEX HHIP HIC2 HIF3A HIP1 HIPK1 HIRA HLA-DMA HLA-DMB HLA-DOA HLA-DPA1 HLA-DPB1 HLA-DQB1 HLA-DRA HLA-DRB5 HLF HMBS HMCES HMGA1 HMGCLL1 HMGN1 HMX3 HNRNPA1 HNRNPM HOMER2 HOMER3 HOOK2 HOPX HORMAD1 HOXA1 HOXA2 HOXA9 HOXB4 HOXC13 HPGDS HPR HPRT1 HPS4 HPS5 HRC HRK HS3ST5 HS6ST3 HSBP1L1 HSD11B1 HSD17B14 HSD17B6 HSF2BP HSH2D HSPA5 HSPB6 HTR1E HTR3A HTR3B HTR4 HTR7 HTRA2 HUS1B HUWE1 HVCN1 HYPK IAPP IDH1 IDH3A IDI2 IER2 IFFO2 IFNGR2 IFNK IFNW1 IFT25 IFT43 IGF1R IGF2BP1 IGFBP1 IGFBPL1 IGFN1 IGLL5 IGLON5 IGSF11 IGSF8 IKZF1 IL10RA IL11RA IL17RA IL17RD IL1RAP IL26 IL27 IL27RA IL2RG IL33R IL36G IL36RN ILF3 IMMP2L IMPDH2 INF2 ING1 INSL6 INSR INSYN1 INTS12 INTS13 IQANK1 IQCH IQCM IQGAP2 IQGAP3 IRAG1 IRAK3 IREB2 IRF4 IRF5 IRX5 ISY1 ITGA10 ITGAL ITGAM ITGAX ITIH1 ITK ITM2A ITPKA ITPR3 ITPRIP JAG2 JAK3 JAML JMJD1C JMJD6 JOSD1 JTB JUN KCNA2 KCNA3 KCNAB2 KCNB1 KCNC2 KCNC3 KCNH1 KCNH7 KCNJ5 KCNJ6 KCNK13 KCNK3 KCNMB4 KCNQ2 KCNQ3 KCNU1 KCTD15 KEAP1 KHDC4 KHK KIAA0040 KIF17 KIF1A KIF21A KIF21B KIF5C KIF9 KIFC1 KIT KLC4 KLF10 KLF12 KLF15 KLF17 KLF4 KLF5 KLF6 KLF9 KLHDC4 KLHL22 KLHL25 KLHL28 KLHL34 KLHL40 KLHL6 KLHL7 KLK11 KLK5 KLK7 KLRB1 KLRC3 KLRC4 KLRD1 KLRF1 KNDC1 KRT10 KRT14 KRT71 KRT78 KRT8 KRT81 KRT83 KRT85 KRT9 KRTCAP2 KYAT1 LACTB2 LACTBL1 LAIR1 LAIR2 LAMP5 LAMTOR2 LANCL1 LAP3 LARGE2 LASP1 LASP1NB LAX1 LBX1 LCK LCN15 LCP1 LCP2 LDLR LDLRAD1 LEKR1 LEMD2 LEPROT LETM2 LFNG LGALS9 LGALS9C LGR5 LHFPL4 LHX1 LHX3 LHX4 LHX6 LHX9 LIG1 LILRA2 LILRB1 LILRB4 LIMK1 LIN28B LINS1 LIPE LIPI LMNA LMTK1 LMTK3 LMX1B LNX1 LOC102723407 LOC102724652 LONRF2 LOXL4 LPAR5 LRAT LRIG1 LRIG3 LRIT2 LRP2 LRP4 LRRC20 LRRC4 LRRC40 LRRC42 LRRC45 LRRC7 LRRC74A LRRC75B LRRN2 LSM7 LSMEM2 LSR LTAP1 LTB LTBP1 LUC7L2 LUZP2 LUZP4 LY6G6F LY86 LYN LYNX1 LYPD1 LYPD6 LZTR1 M1AP MAD2L1BP MAFF MAGEB1 MAGEB2 MAGEC1 MAGEC3 MAGED1 MAGED2 MAGEL2 MAIP1 MAL2 MAP2K4 MAP3K1 MAP3K19 MAP3K5 MAP3K9 MAP4K1 MAP6 MAP7 MAP7D1 MAP7D3 MAPK1 MAPK10 MAPK7 MAPK8 MARCHF1 MARK1 MAST1 MB21D2 MBP MCAT MCF2L MCHR1 MCM2 MCM4 MCM7 MCRIP1 MDFI ME1 MED20 MED23 MED8 MEDAG MEF2C MEGF10 MEGF11 MEIKIN METTL1 METTL14 METTL21C METTL25B METTL26 MFNG MFSD2A MFSD2B MFSD8 MGST3 MIDEAS MIEF2 MIER3 MIOS MIOX MITF MIXL1 MLST8 MMP10 MMP2 MND1 MNDA MOB3A MOCS1 MOCS2 MORC1 MORN2 MOXD1 MPC1L MPC2 MPEG1 MPP3 MPP7 MPZL3 MRAP2 MREG MRGPRX3 MRM1 MROH8 MRPL12 MRPL16 MRPL18 MRPL20 MRPL21 MRPL24 MRPL33 MRPL37 MRPL38 MRPL46 MRPL47 MRPL48 MRPS16 MRPS2 MRPS21 MRPS26 MRPS34 MRPS7 MRTO4 MS4A1 MS4A4A MS4A7 MS4A8 MSLN MSR1 MSRB3 MSTO1 MT1E MT1F MT1G MT1M MT2A MT3 MTHFD1L MTR MTRES1 MTTP MTX1 MUC17 MUC5B MUC6 MUSTN1 MX1 MXI1 MXRA8 MYCBP2 MYCN MYF6 MYH1 MYH2 MYH6 MYH7 MYL1 MYL11 MYL3 MYLK2 MYO10 MYO19 MYO1F MYO5B MYO7A MYRFL MZB1 MZT1 MZT2B NAA38 NAAA NABP1 NALF1 NASP NAT14 NAT2 NAXE NCAN NCDN NCF1 NCKAP1L NCSTN NDEL1 NDRG4 NDST1 NDST3 NDUFA11 NDUFAF7 NDUFAF8 NDUFS6 NDUFV1 NDUFV3 NECAB3 NECTIN1 NEFM NEGR1 NELL2 NEXMIF NFE2L3 NFIL3 NFIX NFKBIA NFKBIZ NFYA NHLH1 NHP2 NIBAN1 NIT1 NIT2 NKX2-1 NKX2-6 NKX6-2 NLE1 NLGN1 NLGN3 NLRC4 NLRP2 NLRP4 NME1 NME5 NME6 NMRK2 NMU NMUR1 NOBOX NOL7 NOLC1 NOM1 NOP16 NOP58 NOTCH3 NOVA1 NOX1 NOX3 NPFFR2 NPIPA8 NPL NPRL2 NPY NPY1R NPY4R2 NR2E1 NR3C2 NR4A1 NR4A2 NRCAM NRG1 NRG4 NRIP3 NRROS NRSN1 NSD3 NSG1 NSRP1 NSUN4 NT5C NT5C3B NTHL1 NTN4 NTSR2 NUDT12 NUDT13 NUF2 NUP210L NUP62CL NWD1 NXF3 NYAP2 NYNRIN OASL ODAD2 ODC1 OGDHL OLFM1 OLFM4 OLFML3 OLIG1 ONECUT2 OOSP2 OPCML OPN4 OPRK1 OR10J1 OR2B2 OR2C1 OR2F2 OR2H1 OR4F15 OR51E1 OR51Q1 OR56A1 OR5BS1 OR6A2 OR6B2 OR6M1 OSBPL9 OSR2 OTOG OTOP1 OTOP3 OTOR OVCH2 OXSM P2RX7 P2RY10 P2RY6 P4HA1 PADI2 PADI6 PAFAH2 PAG1 PAH PAK5 PALD1 PAM16 PAPSS1 PAQR4 PARD6A PARM1 PARP11 PATL2 PAXX PCBD1 PCCB PCDHA1 PCDHA10 PCDHA12 PCDHA2 PCDHA5 PCDHA6 PCDHAC2 PCDHB11 PCDHB5 PCDHGA11 PCDHGA2 PCDHGA9 PCDHGB5 PCED1B PCSK5 PCYOX1 PDAP1 PDCD5 PDCL2 PDE11A PDE1B PDGFA PDGFB PDIA3 PDPK1 PDPN PDX1 PDZD7 PDZK1 PEBP1 PEG3 PEPD PET100 PEX1 PEX26 PFDN2 PFDN6 PFKFB2 PFKL PFN4 PGA5 PGAM5 PGBD2 PGCKA1 PGPEP1 PHACTR2 PHF13 PHF8 PHKG1 PHYHIPL PI16 PIBF1 PIEZO1 PIGK PIH1D1 PIK3AP1 PIK3CG PIK3IP1 PIK3R1 PIN1 PIP PIP5K1C PIPOX PIRT PITHD1 PITX1 PIWIL4 PKD1 PKHD1L1 PKIG PLA2G4F PLA2G5 PLA2R1 PLAAT4 PLAAT5 PLAUR PLB1 PLCG2 PLCXD1 PLD2 PLD4 PLEK PLEKHA8 PLEKHF1 PLEKHN1 PLEKHO2 PLPP2 PLPP5 PLPPR1 PLS3 PLXNA2 PLXND1 PMF1 PMF1-BGLAP PML PMPCA PMS2 PMVK PNMA2 PNMA6E PNOC PNPLA1 PODNL1 PODXL2 POLN POLR1E POLR1G POLR1H POLR2B POLR2D POLR2H POLR3G POMGNT1 POP5 POP7 POTEF POTEH POU2AF1 POU2F2 POU3F2 PPA1 PPEF2 PPFIA2 PPIH PPIL1 PPIL2 PPIP5K2 PPM1F PPM1G PPP1R14B PPP1R15B PPP1R35 PPP1R36 PPP1R3F PPP2R5D PPP3CB PPTC7 PPY PRAC2 PRCC PRDM11 PRDM13 PRDM14 PRDX2 PREB PRG2 PRH2 PRICKLE4 PRIMA1 PRKCG PRKCH PRKCI PRKCSH PRNP PRODH PROK2 PRPF19 PRPF38A PRPH PRPSAP2 PRR27 PRRG4 PRRT4 PRSS12 PRSS21 PRSS35 PRSS48 PRSS56 PSCA PSD2 PSD4 PSMD12 PSMD4 PSMG1 PTGES2 PTGS1 PTH2R PTOV1 PTPN13 PTPN22 PTPN6 PTPN7 PTPRC PTPRE PTPRJ PTPRR PUM3 PURG PUS1 PUS7L PWWP3B PYGO2 PYHIN1 QRFPR QTRT1 RAB11FIP5 RAB26 RAB27B RAB37 RAB3IP RAC3 RAD17 RAD21 RAD21L1 RAD9A RAG1 RANGRF RAPH1 RASA1 RASAL3 RASD1 RASGRF1 RASGRP1 RASGRP4 RASL11B RASSF10 RASSF4 RBBP6 RBBP8 RBBP8NL RBM15 RBM20 RBM33 RBM46 RBM47 RBMXL2 RBPMS2 RCAN3 RCC1 RCL1 RCSD1 RD3 RECQL5 RELL2 RELT REM1 REN RENBP REPS2 RESF1 REXO4 RFC4 RFPL2 RGR RGS4 RGS6 RGSL1 RHOB RHOF RIBC2 RIGI RILP RIMBP3 RIMS1 RIN1 RIN2 RIPK4 RIT1 RIT2 RLBP1 RNASE13 RNASE2 RNASEH2A RNASEH2C RNF111 RNF112 RNF128 RNF138 RNF14 RNF141 RNF148 RNF180 RNF182 RNF185 RNF186 RNF212B RNF220 RNF227 RNF31 RNF38 RNF43 RNFT1 RNPS1 ROPN1 RORB ROS1 RPA2 RPE65 RPH3A RPL10A RPL12 RPL18 RPL24 RPL29 RPL35A RPL36 RPL38 RPLP1 RPN1 RPP25L RPP30 RPS12 RPS15A RPS18 RPS19 RPS2 RPS21 RPS28 RPS3 RPS5 RPS6KB2 RPS6KC1 RPS8 RPS9 RPTN RPUSD4 RRP1 RRP12 RSAD2 RSPH4A RSPO1 RTL10 RTN4RL2 RTP4 RUSC1 RUVBL1 RUVBL2 RXFP1 S100A10 S100A13 S100A16 S100A7A SAA2 SAC3D1 SACS SAFB SAFB2 SAG SALL4 SAMD14 SAMD9 SAMD9L SAMSN1 SAP25 SAP30BP SASH3 SATL1 SAV1 SAXO6 SCAMP3 SCARB1 SCARF1 SCFD2 SCG2 SCGB2A2 SCGB3A2 SCN4A SCN7A SCN9A SCO1 SCRN1 SCRN2 SDC1 SDHA SDR42E1 SEC24B SECTM1 SELENOS SELPLG SENP8 SEPSECS SEPTIN11 SEPTIN14 SEPTIN6 SERINC3 SERPINA11 SERPINA12 SERPINA6 SERPINB7 SERPING1 SERTAD3 SETD9 SEZ6L SF3B2 SFMBT2 SFPQ SFRP1 SFRP5 SFTPD SGPP1 SH2B3 SH3BP1 SHB SHCBP1L SHISA6 SHISA9 SHROOM2 SHROOM4 SIDT1 SIDT2 SIGLEC16 SIGMAR1 SIRPB1 SIRPB2 SIRPG SIRT2 SIT1 SIVA1 SIX2 SIX3 SKAP1 SKAP2 SLA2 SLAMF1 SLAMF6 SLC10A4 SLC14A2 SLC16A10 SLC16A13 SLC16A5 SLC16A8 SLC17A8 SLC18B1 SLC22A1 SLC22A12 SLC22A13 SLC22A3 SLC24A1 SLC25A10 SLC25A2 SLC25A22 SLC25A27 SLC25A33 SLC25A35 SLC25A36 SLC25A37 SLC25A39 SLC25A6 SLC26A2 SLC26A9 SLC27A1 SLC2A11 SLC2A3 SLC2A7 SLC33A2 SLC34A3 SLC35F5 SLC35G2 SLC35H1 SLC36A1 SLC38A4 SLC38A5 SLC38A6 SLC38A9 SLC39A14 SLC41A3 SLC45A4 SLC49A3 SLC50A1 SLC52A1 SLC5A12 SLC61A1 SLC66A3 SLC6A12 SLC6A13 SLC6A14 SLC6A20 SLC6A4 SLC6A7 SLC6A9 SLC7A10 SLC7A13 SLC7A6 SLC7A7 SLC9C2 SLCO2B1 SLCO4C1 SLIRP SLX9 SMARCA5 SMARCD3 SMC3 SMCR8 SMG5 SMG7 SMG8 SMIM10L2B SMIM21 SMIM26 SMIM3 SMIM9 SMNDC1 SMPD2 SMS SMU1 SMYD3 SNAI3 SNAPIN SND1 SNRNP70 SNRPA1 SNRPC SNRPD2 SNRPF SNTG2 SNW1 SNX13 SNX20 SNX29 SNX5 SNX9 SOD2 SORCS1 SORD SORL1 SOWAHD SP110 SP140 SPACA1 SPAG11B SPAG17 SPAG8 SPATA12 SPATA20 SPATA24 SPATA6L SPC24 SPECC1L SPHK2 SPI1 SPICE1 SPINK8 SPINT1 SPINT2 SPMAP1 SPMIP4 SPN SPRING1 SPRYD7 SPSB1 SPTA1 SPX SRARP SRP68 SRPRB SRRT SSH3 SSNA1 SSR2 SSRP1 SSTR1 SSX2 SSX4 SSX4B SSX5 ST3GAL2 ST6GALNAC4 ST8SIA5 ST8SIA6 STAT2 STK24 STK31 STK32B STMN4 STOML2 STON2 STRA6 STX10 STX6 STX7 STX8 STXBP5L STYK1 STYX SUCNR1 SUCO SUGCT SULT1B1 SULT1C2 SUMO3 SUN3 SURF2 SV2B SV2C SYCE1 SYCP3 SYNGAP1 SYNJ2 SYNPR SYT11 SYT13 SYT3 SYT9 SZRD1 TACO1 TACR2 TAF15 TAF5 TAF8 TAGLN2 TANGO2 TAOK3 TASL TASP1 TATDN3 TBATA TBC1D10A TBC1D10C TBC1D30 TBCB TBCC TBCK TBX18 TBX5 TCF23 TCF24 TCTN1 TDRD6 TECPR2 TEDC2 TENM1 TENM2 TENT5B TENT5C TERB2 TFAP2B TFDP3 TFEB TFEC TFF3 TFIP11 TGFBI TGIF2LX TGM4 TGM7 THAP9 THEMIS THOC6 THRB TIAM2 TIGAR TIMM13 TIMM23B TIMM29 TIMM44 TIMM8A TIMP4 TIPRL TJP2 TLCD2 TLCD4 TLE6 TLL1 TLN2 TLR7 TLR8 TLX1 TLX2 TMBIM4 TMC5 TMC7 TMC8 TMCC2 TMCO1 TMED1 TMEM101 TMEM106B TMEM106C TMEM107 TMEM114 TMEM121B TMEM128 TMEM130 TMEM131L TMEM144 TMEM14B TMEM176A TMEM176B TMEM178A TMEM182 TMEM184C TMEM190 TMEM192 TMEM201 TMEM202 TMEM220 TMEM240 TMEM252 TMEM255A TMEM26 TMEM273 TMEM45A TMEM52B TMEM62 TMEM64 TMEM80 TMEM86A TMEM9B TMOD1 TMPRSS9 TNF TNFRSF11A TNFRSF13B TNFSF13B TNFSF14 TNFSF8 TNK2 TNNT3 TNPO2 TOGARAM2 TOMM34 TOMM5 TOP1MT TOPBP1 TPBGL TPCN1 TPD52 TPH1 TPI1 TPRA1 TRABD TRAF2 TRAF3IP2 TRAFD1 TRAK2 TRAM1L1 TRANK1 TRAP1 TRAPPC1 TRARG1 TRDN TRHR TRIB3 TRIL TRIM2 TRIM21 TRIM22 TRIM34 TRIM54 TRIM6 TRIM68 TRIM8 TRIML1 TRIP12 TRIP4 TRIR TRIT1 TRMT10C TRMT11 TRMT112 TRO TRPM2 TRPM5 TRPS1 TRPV2 TSC22D2 TSEN54 TSHR TSHZ2 TSPAN7 TSPYL2 TTC16 TTC28 TUBA3C TUBA3D TUBB4A TUFM TVP23B TVP23C-CDRT4 TWNK TXK TXNDC8 TZMP1 UAP1 UBA5 UBALD2 UBAP1 UBE2L3 UBE2L6 UBE2M UBE2O UBE2Q1 UBE2R2 UBL5 UBLCP1 UBQLN2 UBR2 UBTF UCHL3 UCP3 UGT3A2 UGT8 UHRF2 ULK2 UNC13D UNC80 UPK3A UPK3B UQCC2 UQCC3 UQCRFS1 UQCRH USH1C USP13 USP18 USP27X USP46 UTP23 UTS2 VAMP1 VASH1 VAV1 VAX1 VCAM1 VCX VGF VGLL1 VNN1 VNN2 VPREB1 VPREB3 VPS13C VPS51 VSIG4 VTCN1 VWA7 WAS WASL WDFY3 WDFY4 WDR33 WDR4 WDR44 WDR46 WDR54 WDR73 WDR74 WDR83 WDR83OS WFDC2 WFDC3 WFDC9 WFIKKN2 WHAMM WNT10A WNT10B WNT11 WNT6 WNT7A WNT7B WNT9A WRAP53 WSCD2 WWC1 XAGE1A XAGE1B XAGE2 XAGE5 XIRP2 XKRX XPA XPNPEP1 XRCC3 XXYLT1 YBX1 YEATS2 YIPF2 YIPF3 YIPF5 YPEL1 YY1AP1 ZBP1 ZBTB17 ZBTB18 ZC2HC1A ZCCHC14 ZCWPW1 ZFAND5 ZFP36 ZIM3 ZKSCAN7 ZMAT4 ZMYND19 ZNF12 ZNF136 ZNF18 ZNF19 ZNF2 ZNF208 ZNF225 ZNF253 ZNF267 ZNF268 ZNF280B ZNF283 ZNF287 ZNF318 ZNF343 ZNF367 ZNF385C ZNF391 ZNF438 ZNF45 ZNF467 ZNF487 ZNF488 ZNF490 ZNF492 ZNF501 ZNF511 ZNF534 ZNF543 ZNF544 ZNF546 ZNF547 ZNF566 ZNF586 ZNF587B ZNF597 ZNF630 ZNF676 ZNF689 ZNF70 ZNF714 ZNF716 ZNF723 ZNF724 ZNF728 ZNF729 ZNF730 ZNF750 ZNF791 ZNF800 ZNF816 ZNF836 ZNF853 ZNF875 ZNF879 ZNF880 ZNF99 ZNHIT2 ZNHIT6 ZNRD2 ZP1 ZPR1 ZSWIM4 ZSWIM5 ZSWIM9 ZWINT
Column: jciinsight-9-185269-s148.xlsx-Figure2B-Gene

Genes (29): ACTG1 ADAM21 ALG6 ATG7 CABP1 CCT6A CDR2L CERK CFAP100 CTRL DDX31 GNB3 HSPBP1 IRAK4 IREB2 KCNMA1 MEF2A MRPS18B MYRFL NSG2 PGAM1 PROS1 RIPK4 SEC13 SLC39A1 SPATA6 TMEM70 WWC3 ZNHIT6
Column: jciinsight-9-185269-s148.xlsx-Figure2I-cDEG_RBP

Genes (29): ACAN ACP5 ACTA2 C1QA C1QB CD14 CD3D CD3E CD74 CDH11 COL1A1 CTSK DCN IBSP IL7R LYZ MMP9 MYL1 MYL11 NKG7 PDGFRB PECAM1 PTH1R RGS5 RUNX2 SFRP2 SOX9 TTN VWF
Column: jciinsight-9-185269-s148.xlsx-Figure7F-Gene

Genes (12): BASP1 BCL2A1 CD14 CD1C CLEC10A CTSB FCER1A FCN1 LGMN S100A8 S100A9 VCAN
Column: jciinsight-9-185269-s148.xlsx-Figure8B-Average_expression

Genes (27): ADGRE5 CADM1 CD99 COL1A1 COL1A2 COL4A1 COL4A2 COL4A4 COL6A1 COL6A2 COL6A3 EFNA1 FGF7 FN1 IBSP LAMB2 LAMB3 LAMC1 LGALS9 MDK MPZL1 POSTN PTN SEMA4A SPP1 THBS2 TNFSF12
Column: jciinsight-9-185269-s148.xlsx-Figure8E-ligand

Genes (14): CADM1 CD44 CD47 CD55 CD99 EPHA2 FGFR1 LRP1 MPZL1 NUCLEOLIN PLXNB2 SDC2 SDC3 TNFRSF12A
Column: jciinsight-9-185269-s148.xlsx-Figure8E-receptor

Genes (20): APLP2 BTN3A2 CD44 CD55 CTSC DISP1 DNM1L HLA-C LMO7 MS4A7 PCGF3 PDGFA PFN2 PPRC1 PTK2B RABGAP1L SNRNP70 SYNE1 TCEA3 WARS1
Column: jciinsight-9-185269-s148.xlsx-Supplementary_figure2A-Gene; jciinsight-9-185269-s148.xlsx-Supplementary_figure2B-Gene

Genes (6): ADAM17 ALG6 CERK PGAM1 SEC13 SLC39A1
Column: jciinsight-9-185269-s148.xlsx-Supplementary_figure3F-Protein

Genes (10): CD3D CD8A CD8B GNLY GZMA IL7R JCHAIN NKG7 TIGIT TOP2A
Column: jciinsight-9-185269-s148.xlsx-Supplementary_figure4E-Gene; jciinsight-9-185269-s148.xlsx-Supplementary_figure4F-Gene

Paper: PMC11665567 (part 2 of 2)
